Paper: PMC5789890 (part 2 of 4)
Gene lists read by software from the paper's tables and supplementary files (Rummagene). Names were converted to human gene symbols, whatever the organism studied; row order is not kept.

Column: 41598_2018_20287_MOESM5_ESM.xlsx-Supp_4e_Base_v_Reloading-Gene_Symbol
Caption: each experimental condition compared to baseline, identified large alterations in DNA methylation profiles (Fig. **4A**)  Supplementary File 4 (SM5)
Genes (2345): A4GALT, AACS, AAGAB, AAK1, AASDH, ABCA13, ABCA2, ABCB1, ABCB11, ABCC1, ABCC10, ABCC2, ABCC5, ABHD16A, ABHD3, ABI1, ABLIM1, ABR, ACAA1, ACACA, ACAD10, ACOXL, ACP2, ACSBG2, ACSF3, ACSL1, ACSL5, ACSM3, ACSS1, ACTR3B, ACVR1, ACVRL1, ADA2, ADAM11, ADAM15, ADAM17, ADAM20, ADAMTS13, ADAMTS14, ADAMTS2, ADAMTS7, ADAMTS9, ADAMTSL1, ADAMTSL2, ADAP1, ADARB2, ADCY1, ADCY5, ADGRB1, ADGRG1, ADH1B, ADH5, ADHFE1, ADRA1B, ADTRP, AFAP1L2, AFDN, AFF3, AGAP1, AGO2, AGPAT1, AGPAT4, AGTR1, AHCYL2, AHNAK2, AHR, AK8, AKAP1, AKAP13, AKAP5, AKAP7, AKIRIN2, AKR1B1, AKT1, AKT2, AKT3, ALAS1, ALDH1A2, ALDH1L1, ALDH3B2, ALDOA, ALG10, ALK, ALOX12, ALPK3, ALS2CL, ALX4, AMBRA1, AMD1, AMOTL1, AMOTL2, AMPH, ANGPT1, ANK1, ANK2, ANK3, ANKLE2, ANKRD11, ANKRD13D, ANKRD28, ANKRD40CL, ANKRD6, ANO1, ANO10, ANO6, ANP32E, ANPEP, AP2M1, AP3B2, APBA2, APCDD1L, APLP1, APLP2, APMAP, APOBEC3F, APOD, AQP3, AR, ARFGAP2, ARFIP1, ARFRP1, ARG2, ARHGAP10, ARHGAP20, ARHGAP21, ARHGAP22, ARHGAP24, ARHGAP26, ARHGAP27, ARHGEF10, ARHGEF10L, ARHGEF11, ARHGEF2, ARHGEF3, ARHGEF37, ARHGEF4, ARID1B, ARID3C, ARID5A, ARID5B, ARL9, ARMC2, ARMC7, ARPC4-TTLL3, ARPP21, ARSF, ARSK, ASAP2, ASAP3, ASB18, ASH2L, ASIC2, ASIC3, ASNS, ASNSD1, ASPDH, ASRGL1, ASTN1, ATAD2B, ATAT1, ATF6B, ATF7, ATG10, ATG12, ATG7, ATL1, ATM, ATOSB, ATOX1, ATP10D, ATP11A, ATP11B, ATP1A4, ATP2A2, ATP2B1, ATP5F1A, ATP5MJ, ATP5PB, ATP6V0A1, ATP6V0D1, ATP6V0E2, ATP6V1E2, ATP6V1H, ATXN1, ATXN10, AUTS2, AXIN1, B2M, B3GNT6, B4GALT5, B4GAT1, BABAM2, BACE2, BAG5, BAHCC1, BANF2, BANK1, BANP, BARHL1, BASP1, BAZ2B, BBS9, BBX, BCAR1, BCAS3, BCAS4, BCL11A, BCL11B, BCL2L1, BCL2L11, BCL2L14, BCLAF3, BCO2, BCOR, BDKRB2, BDP1, BEGAIN, BEST3, BEX3, BHLHA15, BICC1, BICD2, BIN1, BLCAP, BMF, BNIP3, BPNT2, BRD2, BRD4, BRF1, BRI3BP, BRINP2, BRIP1, BRME1, BRPF3, BTNL2, BUD13, BUD31, C11orf24, C11orf97, C12orf75, C14orf119, C14orf132, C16orf46, C16orf95, C16orf96, C19orf81, C1GALT1C1, C1QA, C1QL4, C1QTNF5, C1orf185, C1orf52, C1orf56, C21orf58, C22orf39, C2CD2L, C2CD4D, C4B_2, C5orf24, C6orf136, C8B, C8orf48, C9orf43, C9orf78, CA10, CA5A, CA5B, CA8, CACNA1C, CACNA1H, CACNA1S, CACNB2, CACNG3, CACNG6, CADM3, CAGE1, CALCOCO1, CALCRL, CALHM6, CAMK1, CAMK2D, CAMK4, CAMKK1, CAMKK2, CAMKMT, CAMSAP1, CAMSAP2, CAMTA1, CANT1, CAP1, CAPN8, CAPS2, CAPZA2, CARD16, CARD19, CARD9, CARM1, CASP12, CASP5, CAST, CATSPER1, CATSPERB, CAV1, CBFA2T2, CBFA2T3, CBLL1, CC2D1B, CC2D2B, CCBE1, CCDC102A, CCDC12, CCDC126, CCDC150, CCDC171, CCDC181, CCDC33, CCDC71, CCDC71L, CCDC88C, CCDC91, CCDC9B, CCL26, CCL28, CCN4, CCNB1, CCND3, CCNF, CCNI2, CCNJL, CCNY, CCNYL1, CCR3, CCT2, CD247, CD300LF, CD47, CD80, CD9, CD93, CD96, CD99L2, CDC14A, CDC37, CDC42EP4, CDCA8, CDH1, CDH11, CDH13, CDH15, CDH22, CDH23, CDHR2, CDHR5, CDK16, CDK6, CDKAL1, CDKN1B, CDKN2AIP, CDYL, CEL, CELF5, CELF6, CELSR1, CEND1, CENPS-CORT, CENPT, CENPU, CEP112, CEP290, CEP68, CER1, CERKL, CERS2, CERS4, CES3, CFAP100, CFAP251, CFAP300, CFAP418, CFAP46, CFAP61, CFDP1, CFLAR, CHAD, CHCHD1, CHCHD10, CHD1L, CHD5, CHEK1, CHLSN, CHMP5, CHN2, CHRD, CHRDL2, CHST11, CHST3, CHSY3, CHTF8, CIBAR2, CIDEC, CIMAP1B, CIPC, CIROZ, CIT, CLASP1, CLC, CLCA4, CLDN1, CLEC16A, CLEC4A, CLIC5, CLIP1, CLSTN1, CLU, CLUH, CLYBL, CMBL, CMIP, CMKLR1, CMTM3, CNBD2, CNKSR2, CNKSR3, CNOT10, CNRIP1, CNTFR, CNTN2, CNTN4, CNTNAP5, COA1, COASY, COG8, COL11A1, COL11A2, COL16A1, COL17A1, COL20A1, COL23A1, COL24A1, COL4A1, COL5A1, COL6A1, COL6A2, COL9A2, COL9A3, COMMD5, COMMD9, COP1, COPA, COPB2, CORO1B, CORO1C, CORO2B, COTL1, COX17, COX5A, COX7A2, CPA6, CPD, CPEB3, CPED1, CPN2, CPNE1, CPNE2, CPNE7, CPPED1, CPS1, CPSF3, CPT1A, CPXM2, CR1, CRB1, CREB3L1, CREBBP, CREM, CRISPLD2, CRLF1, CRMP1, CROCC, CRTAC1, CRTC1, CRTC3, CRYGA, CS, CSF1R, CSMD2, CSNK1D, CSNK1G3, CSNK2A1, CSPG4, CTBP1, CTHRC1, CTNNA2, CTNNA3, CTNNBL1, CTNND2, CTPS1, CTSG, CTSH, CTSL, CTTN, CTTNBP2NL, CUL9, CUX1, CUZD1, CWH43, CXXC5, CXorf65, CYFIP1, CYFIP2, CYP19A1, CYP1A2, CYP1B1, CYP26B1, CYP2D6, CYP2J2, CYP46A1, CYP4B1, CYRIA, CYTH3, DAPK2, DARS2, DAXX, DBH, DBX2, DCAF12, DCAF4L1, DCAF5, DCAF7, DCAF8, DCDC1, DCLRE1C, DCN, DCUN1D1, DDOST, DDR1, DDX10, DDX23, DDX25, DDX39B, DDX52, DDX60, DDX60L, DEDD2, DENND2B, DENND3, DENND4A, DENND4C, DENND5A, DFFB, DGAT2, DGKQ, DGKZ, DHH, DHODH, DHRS4, DHX16, DHX30, DIAPH2, DIP2C, DIRAS3, DLC1, DLEC1, DLG2, DLGAP1, DLGAP2, DLGAP4, DLST, DLX5, DMXL2, DNAAF5, DNAH11, DNAH3, DNAJA1, DNAJB11, DNAJC13, DNAJC2, DNAJC5, DNASE1L2, DNPEP, DNTT, DOCK1, DOCK9, DOK2, DOK5, DORIP1, DOT1L, DPF2, DPM3, DPPA5, DPY19L3, DPYS, DPYSL2, DPYSL5, DRAM1, DRAXIN, DRC8, DRD5, DRG1, DSCAML1, DTNA, DTX2, DUOXA2, DUS3L, DUSP12, DVL3, DXO, DYNC1LI2, DYRK3, DYSF, EAF2, EBF2, EBF4, ECE1, ECM1, ECT2, EDC3, EDRF1, EEF1D, EEFSEC, EEPD1, EFCAB5, EFHD1, EGFL6, EGFR, EGLN1, EGR2, EHHADH, EHMT2, EID1, EID2, EIF2AK1, EIF2D, EIF4G3, ELAPOR2, ELAVL4, ELF4, ELL, ELMOD2, ELN, EMILIN1, EML3, EMX1, EMX2, EN1, ENKD1, ENKUR, ENO1, ENO4, ENOSF1, ENOX1, ENPP3, ENPP6, ENTPD7, ENTREP2, EOGT, EOLA1, EP400, EPB41, EPB41L2, EPC1, EPHA7, EPS15, EPS15L1, EPS8, EPX, ERC1, ERGIC1, ERGIC3, ERICH5, ERN2, ERRFI1, ESF1, ESR1, ESR2, ESRRA, ESRRG, ESX1, ESYT2, ETFRF1, ETV2, ETV5, ETV6, EVA1B, EVI5, EXD2, EXOC3L2, EYA2, EYA4, F11R, F3, F7, F8, F9, FAAP100, FAAP20, FADS2, FAF1, FAHD2A, FAM111A, FAM131A, FAM13A, FAM174B, FAM174C, FAM184B, FAM185A, FAM193B, FAM219B, FAM3A, FAM3D, FAM50B, FAM53C, FAM78B, FAM89A, FAN1, FANCF, FANCG, FAS, FAT1, FAT3, FAT4, FBLIM1, FBLN7, FBN1, FBN3, FBXL13, FBXL17, FBXO25, FBXO27, FBXO28, FBXW2, FBXW7, FBXW8, FBXW9, FCHSD2, FCRL6, FCSK, FDFT1, FEV, FGF1, FGF13, FGF5, FGF7, FGFRL1, FH, FHAD1, FHOD3, FIGNL2, FKBP5, FKBP6, FLACC1, FLI1, FLII, FMN1, FMO1, FN3KRP, FNDC3A, FOXB1, FOXC1, FOXF1, FOXF2, FOXK1, FOXK2, FOXP1, FOXR2, FPGS, FREM2, FRMD1, FRMD4A, FRMD4B, FRMD6, FSIP2, FTCD, FUNDC2, FUS, FUT1, FUT8, FXR2, FZD7, GAA, GAB2, GABBR1, GABRA1, GABRB1, GABRD, GABRG3, GABRP, GABRQ, GADD45G, GALNT18, GALNT2, GALNT7, GALNT9, GALNTL6, GAMT, GARRE1, GAS2L2, GAS7, GATA6, GBA2, GBE1, GC, GCFC2, GCLM, GCNT2, GDAP2, GDF10, GDI1, GDPD1, GDPD3, GEMIN8, GET4, GFRA2, GFUS, GGA1, GGACT, GHSR, GIMAP1, GJA4, GJB2, GJB6, GLB1, GLI2, GLS, GLT1D1, GMDS, GMIP, GMPR, GNA13, GNAS, GNAT3, GNB1, GNG7, GNGT2, GNPTAB, GORASP2, GP2, GPC1, GPC3, GPHN, GPHRA, GPR119, GPR37, GPR39, GPR78, GPR85, GPRC5A, GPSM2, GPX7, GRAMD1C, GRAMD2B, GRAP2, GRB7, GREB1, GREM2, GRHPR, GRIA1, GRID2, GRID2IP, GRIK4, GRIK5, GRIN2A, GRIN2B, GRIP1, GRIP2, GRK3, GRM4, GRM7, GRXCR1, GSDMB, GSDME, GSE1, GSK3B, GSKIP, GSPT1, GSTM3, GSX2, GTF2A1, GTF2E2, GTF3C3, GTPBP1, GTPBP3, GUCY1A1, GUCY1A2, GULP1, H2AC18, H2AC20, H2BC26, HAGHL, HAPLN4, HAUS5, HCFC1, HCLS1, HDAC11, HDAC4, HDAC9, HEATR4, HECTD4, HECW1, HECW2, HEG1, HELLS, HELZ2, HERC6, HERPUD1, HES1, HEXD, HEY1, HFE, HIGD2A, HIPK1, HIPK4, HLCS, HMBOX1, HMCN1, HMGA2, HMGB4, HMGN2, HMGN3, HMGXB4, HMX2, HNF1B, HNRNPUL1, HOPX, HOXA10, HOXA13, HOXB9, HOXC4, HP1BP3, HPD, HPS4, HPSE, HR, HRH1, HRK, HS2ST1, HS3ST1, HS3ST3A1, HS6ST3, HSD17B12, HSD17B2, HSF2, HSPA13, HSPA9, HSPG2, HTR2A, HTR4, HTRA1, HYAL2, HYAL4, HYDIN, IAH1, IBTK, ICA1, IFI16, IFI27, IFI27L2, IFITM1, IFNLR1, IFT140, IFT52, IGF1R, IGF2, IGF2BP1, IGF2BP3, IGLON5, IGSF1, IGSF3, IKZF2, IL12RB2, IL13RA1, IL15RA, IL16, IL1B, IL1RAP, IL37, IL4, IL6R, IMMP2L, IMP3, INAVA, INPP5A, INPP5F, INS, INS-IGF2, INSR, INTS1, IPMK, IPO11, IPO5, IQCE, IRAG1, IRF2, IRF6, IRS1, ITGA11, ITGA7, ITGAE, ITGB5, ITM2B, ITPR2, ITPR3, ITPRIP, JADE2, JAK1, JAZF1, JMJD1C, JPH2, KALRN, KANSL1L, KANSL3, KAT7, KBTBD12, KCNA7, KCNAB1, KCNAB2, KCNAB3, KCNB2, KCNG2, KCNH2, KCNH4, KCNH8, KCNIP1, KCNIP3, KCNJ14, KCNJ15, KCNJ16, KCNJ8, KCNK1, KCNK3, KCNK4, KCNK6, KCNMA1, KCNN3, KCNQ1, KCNQ2, KCNQ5, KCTD1, KCTD15, KCTD16, KCTD18, KDM2B, KDM4B, KDM4C, KEAP1, KHDC1, KIAA0232, KIAA0513, KIAA1614, KIAA1671, KIAA2012, KIDINS220, KIF13A, KIF13B, KIF16B, KIF17, KIF19, KIF21A, KIF26A, KIF26B, KIF2B, KIF5A, KIF6, KIFC2, KIRREL3, KISS1R, KLF11, KLF12, KLF3, KLHDC1, KLHL13, KLHL25, KLHL26, KLHL27, KLHL38, KLHL8, KLK11, KLRB1, KMO, KNDC1, KNL1, KRABD1, KRABD3, KRT24, KRT8, KRT81, KRT85, KRTAP6-1, KSR2, L3MBTL2, LACTB, LACTBL1, LAMA4, LAMA5, LARP1, LARS1, LATS1, LBX1, LCLAT1, LDHB, LDHC, LDLRAD2, LDLRAD4, LEMD3, LGALS14, LGALS3, LHCGR, LHFPL1, LHFPL6, LHX5, LIMA1, LIMS2, LINGO1, LITAF, LMBRD2, LMF1, LMO7, LMOD3, LMTK2, LNPEP, LONP1, LONRF3, LOXHD1, LOXL2, LPCAT4, LPIN3, LPP, LRAT, LRBA, LRCH1, LRIG1, LRMDA, LRP1B, LRP5, LRP8, LRPAP1, LRRC4C, LRRC58, LRRC69, LRRC73, LRRC8B, LRRC8D, LRRCC1, LRSAM1, LRTM2, LSM10, LSM14A, LTV1, LY6G6C, LY9, LYNX1, LYPD1, LYRM2, LYST, LZTFL1, LZTS3, MACC1, MACF1, MACO1, MACROH2A2, MAD1L1, MAFG, MAGI1, MAGI2, MAGIX, MAMDC4, MAML2, MAN1C1, MAN2B1, MAN2C1, MAOA, MAP10, MAP3K10, MAP4, MAP4K1, MAP7D1, MAPDA, MAPK6, MAPK8IP1, MAST2, MATK, MBNL1, MBOAT2, MBP, MCC, MCF2L, MCF2L2, MCM3, MCUB, MED15, MED16, MED23, MED8, MEF2C, MEGF11, MEIS3, MELTF, MEST, METAP1D, METAP2, METTL21A, METTL21C, METTL25B, MFAP4, MFGE8, MGAT2, MGAT5B, MGMT, MGST2, MGST3, MIA2, MICAL2, MICAL3, MICB, MIER2, MIPOL1, MKLN1, MKRN3, MLC1, MLLT1, MLLT10, MLLT3, MLN, MMAA, MME, MMP11, MMP16, MN1, MNT, MOBP, MOCS1, MORC2, MOSPD1, MPDU1, MPDZ, MPHOSPH8, MPP2, MPP7, MPPED1, MPPED2, MREG, MROH1, MROH5, MRPL10, MRPS15, MRPS23, MRPS9, MRRF, MRTFA, MSI1, MSI2, MSL2, MSLN, MST1R, MT1HL1, MTCL1, MTFR1, MTLN, MTMR10, MTMR3, MTMR8, MTSS1, MTSS2, MUC22, MUC5B, MUS81, MYADML2, MYH11, MYH15, MYH3, MYH6, MYH7, MYH9, MYLIP, MYLK, MYLK4, MYO18A, MYO18B, MYO1C, MYO1D, MYO1E, MYO5B, MYO7A, MYOM2, MYOM3, MYOZ1, MYT1, MYT1L, N4BP2L1, N4BP2L2, N4BP3, NALCN, NAPSA, NAV2, NBEA, NBPF14, NBPF8, NCALD, NCAM1, NCAPG2, NCKAP1, NCKAP1L, NCKAP5, NCOA2, NCOR2, NDE1, NDRG4, NDUFS8, NEB, NEBL, NECAB2, NEDD4L, NEFM, NEK11, NEK3, NEK7, NELL1, NEMF, NEU1, NEURL2, NEUROG3, NEXMIF, NFASC, NFATC4, NFE2L3, NFKB1, NFU1, NFXL1, NFYC, NHERF1, NHLH2, NHSL1, NIBAN1, NICOL1, NID1, NIN, NINL, NIPBL, NISCH, NKAIN1, NKTR, NKX1-2, NKX6-1, NLGN4X, NLK, NLRP11, NLRP2, NME5, NMUR1, NOB1, NOL12, NOL4L, NOM1, NOMO1, NOS1, NOS1AP, NOXO1, NOXRED1, NPBWR1, NPDC1, NPLOC4, NPRL3, NPW, NQO1, NR1H2, NR1H3, NR2F2, NR2F6, NR4A1, NR5A1, NR6A1, NRBP1, NRDE2, NRN1, NRP1, NRXN1, NSD1, NSDHL, NSG1, NSMCE2, NSUN3, NT5C, NT5C2, NT5E, NT5M, NTM, NTMT1, NTNG2, NTRK1, NUAK2, NUB1, NUDCD3, NUDT10, NUDT19, NUP107, NUP133, NUP210L, NUP43, NUP85, NUP93, OCEL1, OCIAD1, OPA1, OPCML, OPRD1, OR13H1, OR14J1, OR2L8, OR4C6, OR4D1, OR4K15, OR5L2, OR6P1, OR8B8, ORC2, ORC6, OSBPL2, OTOG, OTOP3, OTUB1, P2RX3, P4HA2, PABPC1, PACRG, PACRGL, PACS2, PAK2, PAK6, PALD1, PALLD, PANK4, PANX1, PAPSS2, PAQR4, PAQR5, PAQR8, PARD3, PARM1, PARP15, PARP4, PARPBP, PAWR, PAX7, PAX9, PAXIP1, PBK, PBX1, PBX2, PBX3, PCDH10, PCDH17, PCDH18, PCDH9, PCDHGA8, PCED1A, PCGF1, PCLO, PCMT1, PCNT, PCSK6, PDAP1, PDE10A, PDE11A, PDE1A, PDE3B, PDE4B, PDE4C, PDE6B, PDE9A, PDGFA, PDHX, PDIA4, PDK2, PDK3, PDLIM2, PDLIM7, PDZD4, PDZD7, PDZD9, PELI2, PELP1, PENK, PES1, PEX10, PEX26, PFAS, PFKFB3, PFKL, PGAP6, PGM1, PGS1, PHACTR3, PHAF1, PHAX, PHF20L1, PHF3, PHGDH, PHIP, PHKA2, PHLDB2, PHOSPHO2-KLHL23, PHTF2, PIAS1, PIGS, PIGU, PIGY, PIK3AP1, PIK3C2B, PIK3R3, PIMREG, PIP4K2A, PIP5K1B, PIP5KL1, PITPNM2, PITPNM3, PIWIL2, PKD2, PKIG, PKM, PKMYT1, PLA2G1B, PLBD2, PLCB1, PLCD3, PLCG2, PLCH2, PLCL1, PLD4, PLEC, PLEKHA5, PLEKHH2, PLEKHH3, PLEKHM3, PLIN3, PLOD2, PLPP1, PLPPR3, PLXDC1, PLXNB1, PLXNB3, PLXNC1, PMEPA1, PML, PMVK, PNCK, PNLIPRP3, PNPLA7, PODN, POLE4, POLK, POLR1A, POLR2H, POLR3H, POM121L2, POMT1, POU6F1, POU6F2, PPA2, PPCDC, PPDPFL, PPL, PPM1G, PPP1CC, PPP1R10, PPP1R37, PPP1R3C, PPP2R5C, PPP3CC, PPP4R4, PPP6R2, PRDM16, PRDM6, PREB, PRELID3B, PREX1, PRKAB1, PRKCA, PRKCD, PRKCE, PRKCH, PRKCSH, PRKDC, PRKG1, PRKN, PRMT5, PRMT7, PRMT8, PROK1, PROK2, PROKR2, PRPF31, PRPS1L1, PRR12, PRR18, PRR36, PRR5L, PRRC2A, PRSS41, PRTFDC1, PSAT1, PSMC4, PSME4, PSPN, PTCH1, PTGDR, PTGES3L-AARSD1, PTGR2, PTK2B, PTPN12, PTPN18, PTPN7, PTPRG, PTPRH, PTPRJ, PTPRM, PTPRN2, PUDP, PUF60, PURG, PUS10, PXN, PXT1, PYCARD, PYGM, R3HDM4, R3HDML, RAB15, RAB26, RAB27B, RAB2A, RAB32, RAB35, RAB39A, RAB3B, RAB3IL1, RAB6B, RABGAP1L, RAD51B, RAD9B, RAI1, RAI14, RALBP1, RAMP1, RAP1A, RARA, RARB, RASA1, RASAL2, RASGEF1C, RASGRP1, RASSF2, RAVER1, RB1CC1, RBBP7, RBFOX3, RBIS, RBL2, RBM12B, RBM18, RBM19, RBM20, RBM47, RBMS1, RBMS3, RBP4, RCAN3, RCC2, RCOR2, RDX, REG4, RELN, REPS1, RER1, RERE, RET, REXO1, RFC3, RFFL, RFPL4A, RFX3, RGL3, RGS12, RGS17, RGS2, RGS3, RGS6, RGS7, RGS7BP, RGS9, RHBDD2, RHOJ, RHPN2, RIC3, RIMBP2, RIMS1, RING1, RINL, RIPOR2, RIPOR3, RMDN1, RNASE8, RNF122, RNF144A, RNF145, RNF169, RNF175, RNF19A, RNF19B, RNF207, RNF213, RNF216, RNF32, RNF4, RNF40, RNFT2, RNGTT, ROBO2, RPH3A, RPL10, RPL13A, RPL27A, RPL31, RPL35A, RPL41, RPRML, RPS11, RPS3, RPS6KA2, RPS6KL1, RPTOR, RRH, RRM2B, RRP12, RSPH9, RSPO2, RSRP1, RSU1, RTF1, RTN1, RTN2, RTTN, RUBCNL, RUNDC3A, RXRA, RXYLT1, S100A5, S1PR3, SAA1, SACK1A, SACK1D, SACK1G, SACK1H, SACM1L, SAMD11, SAMD14, SAMD4A, SAMD7, SAP130, SAP30BP, SASH1, SATB2, SAXO6, SBF2, SBSPON, SCAF8, SCAP, SCAPER, SCARB1, SCMH1, SCN8A, SCPEP1, SCRN3, SCUBE2, SDHB, SDK1, SDK2, SDR39U1, SEC16B, SEC23A, SEC31A, SEC63, SELENOW, SEMA3B, SEMA3C, SEMA3D, SEMA3E, SEMA4F, SEMA5A, SEMA6C, SENP8, SERGEF, SERPINA12, SERTAD2, SETD4, SETD5, SETD7, SF1, SFMBT2, SFRP1, SFRP5, SGCZ, SGK1, SGSM1, SGSM2, SGSM3, SH2B1, SH2D7, SH3BP2, SH3BP5L, SH3RF3, SH3TC1, SHANK2, SHB, SHISA6, SHISA9, SHROOM2, SHROOM4, SIGLEC7, SIL1, SIM2, SINHCAF, SKAP2, SKIC2, SKIC3, SKOR1, SLA, SLC12A7, SLC12A8, SLC13A3, SLC13A5, SLC15A1, SLC16A7, SLC17A5, SLC17A8, SLC1A3, SLC1A4, SLC1A5, SLC20A2, SLC22A1, SLC22A11, SLC22A3, SLC23A2, SLC25A18, SLC25A23, SLC25A45, SLC25A52, SLC26A1, SLC26A5, SLC28A3, SLC30A5, SLC30A7, SLC35A2, SLC35E3, SLC35F3, SLC38A10, SLC38A7, SLC39A1, SLC45A3, SLC45A4, SLC4A1, SLC4A10, SLC4A11, SLC4A3, SLC5A8, SLC6A13, SLC6A15, SLC6A3, SLC75A1, SLC7A1, SLC7A4, SLC7A5, SLC7A8, SLC9D1, SLCO1A2, SLCO2B1, SLCO3A1, SLF2, SLIT3, SLITRK1, SMAD3, SMAD6, SMARCA2, SMARCA4, SMARCE1, SMC3, SMCO3, SMCO4, SMG6, SMIM22, SMOC1, SMPD3, SMR3B, SMTNL1, SMUG1, SMYD3, SNAP25, SNAP29, SND1, SNRPA, SNRPG, SNUPN, SNX21, SNX27, SNX29, SNX5, SNX8, SOAT1, SOBP, SOD1, SOD3, SORBS2, SORCS2, SORL1, SORT1, SOS1, SOST, SOX2, SOX9, SP3, SP6, SP8, SPAG9, SPANXN4, SPATA13, SPATA16, SPATA33, SPDEF, SPECC1, SPEN, SPG11, SPHKAP, SPI1, SPIB, SPIDR, SPMIP3, SPMIP6, SPNS2, SPOCK1, SPOCK3, SPON2, SPSB4, SPTSSA, SQLE, SRC, SRD5A2, SRPK2, SRRM4, SRSF10, SSBP1, SSBP2, SSC5D, SSH1, SSH2, SSH3, SSTR2, SSTR3, ST3GAL1, ST3GAL2, ST6GALNAC3, ST6GALNAC5, ST7, ST8SIA2, STAG1, STAMBPL1, STAR, STARD3NL, STARD5, STARD8, STAT4, STIM1, STIMATE-MUSTN1, STK3, STPG1, STRN4, STUM, STX18, STX2, STX4, STX6, SUCLA2, SUMF2, SUN1, SUPV3L1, SUSD4, SVIL, SVOP, SVOPL, SWAP70, SWT1, SYBU, SYCE1, SYCP2L, SYF2, SYN3, SYNE1, SYNGAP1, SYNGR1, SYNJ2, SYNPO2L, SYT13, SYTL2, SYTL3, TACR1, TADA3, TAFA5, TAOK3, TAPBP, TASOR2, TAX1BP1, TBC1D14, TBC1D16, TBC1D22A, TBCD, TBPL1, TBX22, TBXAS1, TCEANC, TCERG1L, TCF12, TCF21, TCF4, TCL1B, TDRD5, TEAD1, TECPR1, TECTA, TEDC1, TEF, TEKT5, TEKTL1, TENM4, TENT4A, TERB1, TERF2IP, TESC, TESPA1, TEX28, TFAP2A, TFDP1, TFDP2, TGFBR2, TGM7, THSD4, THSD7B, TIAM1, TIGD3, TIMELESS, TIPRL, TJP1, TKFC, TLE2, TLK1, TLL2, TLX3, TM6SF1, TM9SF2, TMC6, TMCC1, TMCC2, TMED5, TMEM11, TMEM117, TMEM131, TMEM131L, TMEM165, TMEM170A, TMEM209, TMEM213, TMEM237, TMEM240, TMEM256, TMEM266, TMEM40, TMEM51, TMEM63A, TMEM82, TMEM95, TMEM97, TMPO, TMSB4X, TMTC2, TMUB1, TNFAIP8, TNFSF13, TNFSF9, TNIP1, TNK2, TNRC6A, TNXB, TOB1, TOGARAM2, TOM1, TOM1L2, TOMM20, TOMM20L, TOX, TOX3, TP53BP1, TP53BP2, TP53RK, TPBGL, TPD52, TPH2, TPM1, TPP1, TPTEP2-CSNK1E, TRA2A, TRABD, TRAF1, TRAIP, TRAM1L1, TRAP1, TRAPPC12, TRAPPC2B, TRAPPC3, TRAPPC9, TRH, TRIM25, TRIM31, TRIM34, TRIM40, TRIM59, TRIM63, TRIM71, TRIP12, TRNAU1AP, TRO, TRPC6, TRPC7, TRPM8, TRPS1, TRPT1, TRPV3, TRRAP, TSBP1, TSC2, TSEN34, TSNARE1, TSPAN11, TSPAN14, TSPAN16, TSPAN18, TSPAN5, TSPAN9, TSPEAR, TSPY2, TTBK1, TTC17, TTC23, TTC27, TTC39A, TTC39C, TTF2, TTI1, TTK, TTLL12, TTN, TVP23C, TVP23C-CDRT4, TXNDC16, TXNL1, TXNL4B, TYK2, TYW1, UBA1, UBA5, UBAC2, UBASH3B, UBE2D3, UBE2E2, UBE2O, UBE2T, UBE3C, UBTF, UBXN2A, UCK2, UCKL1, UCN, UFSP2, UGGT1, UGT3A1, UGT8, UHMK1, UHRF1, ULK1, ULK4, UMOD, UMODL1, UNC5A, UNC5D, UNC80, UNG, UNKL, UPK2, UQCC4, UQCRB, URGCP, UROC1, USF1, USP10, USP13, USP43, UTRN, UTS2B, UVSSA, UXS1, VANGL1, VAPB, VAV2, VBP1, VGLL4, VIRMA, VPS35L, VPS51, VPS52, VPS53, VRK1, VSTM2L, VSX2, VWA5B2, WBP2NL, WDFY1, WDFY2, WDR18, WDR27, WDR44, WDR48, WDR49, WDR55, WDR7, WDR72, WDR81, WFDC6, WFIKKN2, WIPF3, WIPI2, WIZ, WNK2, WNT5A, WSCD2, WT1, WTAP, WTIP, WWC2, WWC3, WWOX, WWP2, WWTR1, XAF1, XAGE5, XBP1, XPC, XPNPEP3, XPO7, XPOT, XYLT1, YBEY, YIF1A, YJU2B, YKT6, YPEL2, YPEL3, YTHDF2, YWHAG, YY1AP1, ZBED2, ZBED4, ZBED5, ZBTB10, ZBTB20, ZBTB26, ZBTB34, ZBTB40, ZBTB43, ZC3H11A, ZC3H7B, ZC3H8, ZCCHC2, ZDHHC22, ZEB2, ZFAND4, ZFAT, ZFP36L2, ZFP37, ZFPM2, ZKSCAN1, ZKSCAN5, ZMIZ1, ZMYND11, ZNF101, ZNF141, ZNF222, ZNF251, ZNF254, ZNF256, ZNF280D, ZNF281, ZNF283, ZNF317, ZNF331, ZNF33A, ZNF367, ZNF382, ZNF416, ZNF423, ZNF441, ZNF445, ZNF474, ZNF480, ZNF483, ZNF486, ZNF493, ZNF496, ZNF510, ZNF512B, ZNF521, ZNF536, ZNF540, ZNF576, ZNF578, ZNF589, ZNF598, ZNF609, ZNF628, ZNF653, ZNF670, ZNF672, ZNF680, ZNF696, ZNF697, ZNF710, ZNF718, ZNF746, ZNF787, ZNF792, ZNF793, ZNF823, ZNF844, ZPBP2, ZSCAN21, ZSCAN23, ZXDB, ZYG11B, ZZZ3
